Paper: PMC2770727
Gene lists read by software from the paper's tables and supplementary files (Rummagene). Names were converted to human gene symbols, whatever the organism studied; row order is not kept.

Column: v1.xml-Table_I-Human_gene
Genes (16): ABCB7, BCS1L, COX6B1, FXN, GFER, GFM1, MPV17, MT-ATP6, POLG, SDHAF1, SDHB, SLC25A15, SLC25A3, SOD1, SUCLG1, TIMM8A
